Source: Rummagene, which extracts columns of genes from supplementary tables. Genes are given as human symbols even where the study used another organism, and not in the table's order.

Genes (11): HDAC1, HDAC10, HDAC11, HDAC2, HDAC3, HDAC4, HDAC5, HDAC6, HDAC7, HDAC8, HDAC9
Column: APJCP-23-877.nxml--Unnamed_0
Caption: The parameters, such as log-rank P values (LR) and hazard ratio (HR) reported in **Table 2**  The Overall and Disease Free Survival Data for Each HDAC in Various Cancer TypesHDAC1HDAC2HDAC3HDAC4HDAC5HDAC6HDAC7HDAC8HDAC9HDAC10HDAC11

Paper: PMC9360949
